Source: Rummagene, which extracts columns of genes from supplementary tables. Genes are given as human symbols even where the study used another organism, and not in the table's order.

Genes (7): CYP1A2 CYP2B6 CYP2C19 CYP2C8 CYP2C9 CYP2D6 CYP3A4
Column: pharmaceutics-13-00538.nxml--Isoforms_of_Cytochrome_P450
Caption: CYP1A2, CYP2B6, CYP2C19, CYP2C8, CYP2C9, CYP2D6, or CYP3A4. The detailed information is presented in **Table 1**  The number of drug–drug interactions (DDIs) mediated by various isoforms of cytochrome P450 in the training setCYP1A2CYP2B6CYP2C19CYP2C8CYP2C9CYP2D6CYP3A4

Paper: PMC8068971
